Source: Rummagene, which extracts columns of genes from supplementary tables. Genes are given as human symbols even where the study used another organism, and not in the table's order.

Genes (10): CXCL9, IFNA1, IL11, IL13, IL17A, IL1RN, IL5, IL7, TIMP1, TNF
Column: JIR2017-8539294.nxml--POS1
Caption: Forty measured markers are shown in **Table 4**  Forty inflammatory markers measured by Quantibody Human Inflammation ArrayEotaxinGM-CSFIFNγIL-1raIL-5IL-7IL-11IL-13IL-17MIGMIP-1δTIMP-1TNF β

Paper: PMC5352889
